Gene lists read by software from the paper's tables and supplementary files (Rummagene). Names were converted to human gene symbols, whatever the organism studied; row order is not kept.

Genes (140): ACVR1B ACVR2A AKT1 AMER1 ANKRD11 APC ARID1A ARID1B ARID2 ASXL1 ASXL2 ATM ATR AXIN1 AXIN2 B2M BBC3 BCOR BLM BRAF BRCA2 CALR CASP8 CDH1 CDK12 CDKN1B CDKN2A CDKN2C CHD2 CHEK1 CIC CREBBP CSF1R CTCF CTNNB1 CXCR4 DICER1 ELF3 EP300 EPHA3 ERBB2 ERBB3 ERCC4 ERF ERRFI1 ESR1 ETV6 FANCA FANCD2 FAT1 FBXW7 FGFR2 FLCN FLT3 FUBP1 GNAS GPS2 GRIN2A HLA-A HLA-B HNF1A IDH1 IKZF1 JAK1 KDM6A KMT2A KMT2B KMT2C KMT2D KRAS LZTR1 MAP2K1 MAP2K2 MAP2K4 MAP3K1 MAP3K13 MAX MED12 MEN1 MITF MLH1 MSH2 MSH6 MYC NCOR1 NF1 NKX2-1 NOTCH1 NOTCH2 NOTCH3 NOTCH4 NRAS NRG1 NSD1 PALB2 PBRM1 PGR PIK3CA PIK3R1 PIK3R2 PIK3R3 PMS1 PMS2 POLD1 POLE PPM1D PPP2R1A PTCH1 PTEN PTPN11 PTPRD PTPRS RAD50 RAF1 RANBP2 RB1 RBM10 RNF43 RYBP SETD2 SLX4 SMAD2 SMAD3 SMAD4 SMARCA4 SOX9 SPEN SPOP STAT5B SUFU TCF7L2 TET1 TGFBR1 TGFBR2 TNFRSF14 TOP1 TP53 TP53BP1 TRAF7 ZFHX3
Column: CAM4-12-11491-s003.xlsx-Sheet1-Gene
Caption: datasets, TP53, KRAS, APC, PIK3CA, SMAD4, ERBB2, and BRAF are representative gene mutations (Table **S3**)  Table S3  Click here for additional data file

Genes (59): ACVR1B ACVR2A AKT1 AMER1 APC APOB ARID2 ATM BRAF BTBD18 CBLC CDKN1B CHD3 CSMD3 CTNNA2 CTNND2 CYLD EP300 EPHA3 EPPK1 ERBB2 ERBB3 ERBB4 EXT1 FANCM FAT4 FBXW7 FRYL INPP4B KDR KMT2B KMT2C KRAS LAMA5 LRP1B MAP2K1 MTUS2 MYC NCOR2 NSD1 PMS2 PRKDC RAD21 RAF1 RANBP2 RECQL4 RNF213 ROS1 SMAD4 SOX9 SPEN STK11 SYNE1 TET2 TP53 TRAF3 TRIP11 TSHZ3 UBR5
Column: CAM4-12-11491-s001.xlsx-Sheet1-Table_S2; CAM4-12-11491-s002.xlsx-Sheet1-Table_S1
Caption: decrease in GEP and CNV for each gene were obtained for each patient (Table **S2**)  Table S2  Click here for additional data file

Paper: PMC10242328
